Paper: PMC9633409
Source: Rummagene, which extracts columns of genes from supplementary tables. Genes are given as human symbols even where the study used another organism, and not in the table's order.

Column: v1.xml-Table_1-Genes
Genes (9): HDAC7, UHRF1, POLR2D, DDX39A, POLR2J, SHH, LHX5, SMC1A, DNMT1
